Paper: PMC8088947
Source: Rummagene, which extracts columns of genes from supplementary tables. Genes are given as human symbols even where the study used another organism, and not in the table's order.

Column: TCA-12-1271-s003.xls-Foglio1-Gene
Caption: library targets hotspot regions of 50 oncogenes and tumor suppressor genes (listed in Table **S2**)  Table S2 List of 50 oncogenes and tumor suppressor genes  Click here for additional data file
Genes (50): ABL1, AKT1, ALK, APC, ATM, BRAF, CDH1, CDKN2A, CSF1R, CTNNB1, EGFR, ERBB2, ERBB4, EZH2, FBXW7, FGFR1, FGFR2, FGFR3, FLT3, GNA11, GNAQ, GNAS, HNF1A, HRAS, IDH1, IDH2, JAK2, JAK3, KDR, KIT, KRAS, MET, MLH1, MPL, NOTCH1, NPM1, NRAS, PDGFRA, PIK3CA, PTEN, PTPN11, RB1, RET, SMAD4, SMARCB1, SMO, SRC, STK11, TP53, VHL
